Gene lists read by software from the paper's tables and supplementary files (Rummagene). Names were converted to human gene symbols, whatever the organism studied; row order is not kept.

Genes (17): CNTNAP5, EIF3H, GRID1, MAN2A1, PDE4B, LINGO2, ADAMTS6, LCLAT1, PDE1A, PTPRM, POTEA, CDKAL1, NAV2, SGK1, ETS1, SYT9, GLIS3
Column: media-1.xlsx-MACS2_plasma_peak_calling-Sense_GID; media-1.xlsx-MACS2_plasma_peak_calling-Sense_GName
Caption: obtain 12.3 to 81.6 million reads per sample. Mapping statistics are summarized in the **Supplemental file**

Paper: PMC10312853
